Paper: PMC4526352
Source: Rummagene, which extracts columns of genes from supplementary tables. Genes are given as human symbols even where the study used another organism, and not in the table's order.

Column: v1.xml-Table_2-Gene
Genes (24): ARAF, AURKA, CCND1, CCND2, CCND3, CCNE1, CDK4, CTNNB1, EGFR, EPHA3, ERBB3, ESR1, FGFR1, FGFR2, KDR, MAP2K2, MAPK1, MAPK3, MCL1, MDM4, MTOR, NOTCH1, NOTCH2, RHEB
